Paper: PMC6700815
Source: Rummagene, which extracts columns of genes from supplementary tables. Genes are given as human symbols even where the study used another organism, and not in the table's order.

Column: 13148_2019_722_MOESM2_ESM.xlsx-SupplTable_S2-Unnamed_3
Caption: Thus far, studies of DNA methylation with chronological age have identified 53**2**  Table S1. List of previously discovered age-associated differentially methylated CpG positions (aDMPs) replicated in the HANDLS study. (XLSX 135 kb)
Genes (606): GRIK3, DCC, VSTM2A, GPR83, SP8, GPR78, ELAVL4, SLC34A2, FZD10, SYNDIG1, IRS2, IPO8, ARHGEF26, NKX2-4, PRRT1, ERBB4, GRM5, SIX6, ZBTB16, UGGT2, TPI1, CPM, SLC7A10, RBP1, PTPRN, HBQ1, DLX5, INKA2, OTUD7A, TINCR, GFRA1, KCNS1, ZIK1, ESRP1, FOXD3, THBS4, FOXC2, SRRM4, CLYBL, MOXD1, CTTNBP2, STXBP5L, BNC1, TEKTL1, NKX6-2, TSSK6, EGLN3, BSX, KCNK10, SLIT2, LHX8, MSX1, MARCKS, KCNN2, ZNF540, SLC16A8, LMTK3, ANKRD34C, DKK3, NPTX2, ZNF608, ALX1, BDNF, SLC5A7, KCNIP4, PKDREJ, SYT7, EIF1, CFAP65, HOXC4, HOXD1, CHL1, SOX1, SLC6A4, COMP, TACC2, CILP2, RGS7, PTF1A, GRM6, IRX5, KCNC1, INSM1, C12orf43, GNG12, SNN, OPRM1, PNKD, FJX1, GDA, OLFM3, PEX5L, ABHD14B, GNG4, JUP, GATA4, CDX2, TEAD1, PMPCB, SHKBP1, PTK6, WHRN, HRH3, GSX1, CHST8, ZFAND4, CHGA, PTPRO, CLXN, LHX1, GREM1, COL9A2, ZNF875, ZAR1, GRM2, RNF220, KCNA5, TTC27, ADRA2C, TAFA1, FHL2, IGSF11, SFMBT1, SCGN, ICAM5, RPL31, TJP1, RFX6, FBLL1, TBX18, RAB32, HOXD9, FOXI2, FBXO39, SCARF2, HAND1, GPM6A, PCDHAC1, ZNF69, GALNT17, THRB, HS3ST2, PRLHR, LRRC4C, SAMD10, EPHA5, TBX4, FAM181B, IQCE, ZFR2, SYT9, NPY, POLE2, NHLRC1, INHBB, ALK, POLR3GL, B3GALNT1, LARGE1, AJAP1, EBF4, IRX6, FAM3C, CCDC102B, KCNK12, TRIL, EMILIN3, GDF6, SOX4, ACSS3, OR5B17, HOXD12, COMMD1, DKKL1, CUL5, SEMA6A, ITPKA, MBP, CCNO, DCHS2, ZNF577, ZNF35, RIPK4, FLT4, GLB1L3, CLDN10, RXFP3, PAX9, PHOX2B, RTBDN, CDH2, ZNF471, GCM2, EDIL3, MAL2, TGFB1I1, UNC79, HTR7, LAG3, IFI35, LHFPL5, CACNA2D1, KCNS2, CRMP1, AMER3, OLIG3, PPP1R13L, ALDH1A2, NKIRAS2, RGS22, ERBB2, KCNJ6, ATP4A, TBX20, ZNF549, CACNA1I, ARB2A, TRIM59, SMAD2, ZNF454, NFIB, HTR6, FAM135B, INSM2, CHST9, PAX3, CALB1, SCG3, TMEM132D, EPHX3, ASCL2, SEMA5A, ACTN2, KCNA4, NTM, TSPYL5, NRSN1, PRUNE2, MANEAL, DDO, LAMA1, MEOX1, ZFP42, NFIA, ZSCAN18, NR4A3, PHYHIPL, UCP1, ANKRD53, GABRB3, CYP7B1, PTPRG, HOXC11, PDZRN3, MEIOC, ANK1, ZIC5, RALYL, GPX3, MYO3A, NR5A2, PCDHA7, FAM3B, TACSTD2, ADRB1, ANKRD34B, FST, POU3F3, ZSCAN1, CFAP90, ST8SIA3, NRBP2, NINL, TWIST1, CRACDL, TBX15, REC8, EVX2, ESRP2, ACSL5, NRIP3, OTX2, PRRT4, KIF5C, COCH, SLC8A2, CLSTN1, CABP7, INAVA, SHANK1, TFAP2A, CPLX2, UNC5D, RNF180, CYYR1, DNAJC6, POLR2C, DOCK1, SCAND3, IL21R, PITX2, NAV2, RANBP17, NQO1, CNGA3, UPK2, ZNF572, RHCG, PPM1E, SEMA3B, HMX2, RASEF, CTNNA2, NETO1, SH3GL2, MASP1, UNC80, ZP2, TBR1, CD164L2, NRXN2, C10orf53, EOMES, TCF21, CTNND2, PRDM14, FOXE3, TAFA4, VWC2, NOD2, NTSR2, BTBD3, FOXG1, LDB2, SPAG6, ONECUT2, TDRP, G0S2, F5, SHF, TCF15, TPBG, ACTC1, CC2D2A, RYR2, ZNF274, UBASH3B, HPCAL4, GNAI1, DDX25, DRD2, CELSR1, WNT2B, PHACTR1, ZYG11A, ZNF134, EMX1, SRCIN1, ID4, HOXD13, HDDC3, FZD9, KCNQ1, FAM162A, PAX6, MICU3, ADGRL4, GPR6, SLC25A22, COL1A1, NALF1, EN2, CACNA1B, KCNC2, ALX3, CXCL12, DNER, PDGFRA, HLA-DPB1, TNF, FAM163A, PNMA2, TMEM101, ADCY5, DKK1, PXDN, CIART, NPY5R, KPNA1, PLXDC2, ARHGAP29, SNCAIP, SLC10A4, LHX2, SP5, KSR2, LMX1A, NCAN, GOLT1A, STAG3, MLXIPL, LYPD1, SCRT2, ZNF518B, POU4F2, ADGRB3, PPP1R14A, BARHL2, RAB34, VWA5B1, LVRN, KLF14, PUS3, HOXD10, ZNF462, CELF6, OPRK1, TRIM45, SHISA6, NR2F2, SOX17, AKAP8L, C1QL2, KCNA7, SPON1, PTPRN2, OTX1, RPA2, BMP8B, TMEM121B, ZIC1, L3MBTL4, BASP1, ZFPM2, AFAP1, TMEM179, PAK5, GRIA2, NAGS, NBEA, EN1, HCN1, PTH2R, ADRA1D, NEUROD1, HOXD11, TEKT3, CRISPLD1, MKLN1, ZNF613, GPR176, DDAH2, BCL6B, SOBP, LHFPL4, MGA, PHACTR3, SOX9, IMPACT, GLI3, CADPS, IRX1, HOXC12, RHBDD1, DRD5, PTGER3, BORCS8-MEF2B, THBD, RIMS1, ROR2, BORCS5, ZNF536, TENT5B, SEZ6, PATJ, NKAIN3, ZNF606, FBN2, GPR62, SYNDIG1L, NR4A2, NRG1, ELOVL2, CACNA1G, RASL11B, ZNF415, SULT4A1, CCDC88A, MEIS3, SLC49A3, CACNG2, CACNG3, IRX2, NPY1R, PENK, TDRD5, COX14, MAGI2, BOK, CLVS2, GRIN2C, IL4I1, FOXI3, ADAM11, ESRRG, MAPKAP1, ZIC2, SFRP1, DMRT3, NPAS4, SLC12A5, KCNG3, SLC18A3, PRPH, SHOX2, SP9, DSC3, DHX40, RGS20, ZDBF2, HUNK, SFMBT2, CADPS2, HEPACAM, PRMT8, B3GNT9, PAX7, SYPL2, SLC7A14, DPYS, PCDH7, IP6K1, CPLX3, ATP8A2, HIC1, PDE4D, HSPB8, MTCL3, OSBP2, TAC1, RAD51AP2, DIO3, GLRA1, TLX2, SNX9, SLFN13, ZNF177, EBF3, HES6, DOCK9, ZC3H12D, UBAC2, DLX1, NXPH1, CSNK1D, ZKSCAN7, TRIM15, SYT14, LHX9, MITF, CACNG8, LIMCH1, VSX1, PI4KB, ZNF141, FLOT2, BSN, AVPR1A, OBSCN, PCDHAC2, DEUP1, BMP7, OCA2, RNF207, ZIC4, NEFM, MTMR7, CAMTA1, PCDHGA4, ZNF578, SOWAHA, GCK, ADAM12, SST, SIM1, GPR25, PDE4C, CPEB1, HPCA, EYA4, VSTM2B, PODNL1, ISL2, CD248, IGF2BP1, TBK1, FBXL7, KCNG1, POU4F1, TP73, ICAM4, KIF5B, GPR132, PTP4A1, EVX1, VGLL2

Column: 13148_2019_722_MOESM2_ESM.xlsx-SupplTable_S2-Unnamed_12
Genes (143): NHLRC1, WLS, CSNK1D, COMMD1, NRIP3, HTR4, LRRC23, ASL, NOSTRIN, FOXE3, PPM1E, IFI35, FHL2, WNT2B, SFMBT1, TRIL, CHMP4C, TEAD1, BSX, GRIK3, CNTNAP2, TAFA4, FXN, ZAR1, FJX1, ATP8A2, TAC1, SCG3, NEFM, NRXN2, OCA2, ZEB2, CCDC102B, LHFPL4, B3GNT9, COCH, CNGA3, UBAC2, PENK, ZYG11A, MAGI3, ABHD14B, SCGN, ZFPM2, SYT7, ZNRF2, KLF14, IL4I1, SOWAHA, SLC12A5, MAP3K5, ICAM5, PI4KB, KCNC4, BOK, ABCC4, RCAN1, NDUFS5, NKIRAS2, PTPRN, GLRA1, MASP1, COL1A1, NR2F2, GRIN2C, BLOC1S2, GPR78, CHGA, TBK1, EDARADD, SIGIRR, TRIM59, KCNS1, STXBP5L, CLYBL, SRRM4, AKAP8L, SLC25A22, ANKRD34C, EPHX3, KIF13A, FOXG1, MKLN1, ARHGAP22, ACSS3, GNG12, GPR176, PTPRN2, TACC2, RPA2, SETBP1, FAM181B, CELF6, BNC1, NFIA, NWD1, PTP4A1, KCNK12, NXPH1, SP8, PODNL1, PAK6, SLC9A9, DNER, F5, ZIC1, ELOVL2, PAX3, TBR1, APOL1, LAG3, ACACA, STAG3, GREM1, ADRB1, WHRN, FTH1, EIF1, BCL6B, NQO1, DHX40, AFAP1, ZIK1, AMER3, IP6K1, SYPL2, ADGRB3, CACNA1G, MBP, DLX5, PRRT4, SLC6A4, UNC79, GRIA2, ZNF518B, GRM2, BMP8B, LDB2, CALB1, OTUD7A, IRS2, ZNF423, HTR7
